Paper: PMC6430112
Gene lists read by software from the paper's tables and supplementary files (Rummagene). Names were converted to human gene symbols, whatever the organism studied; row order is not kept.

Column: v1.xml-Table_1-P450; v1.xml-Table_2-P450
Genes (7): CYP1A1, CYP2A6, CYP3A4, CYP1A2, CYP1B1, CYP2C9, CYP2A13
